Paper: PMC11772205
Gene lists read by software from the paper's tables and supplementary files (Rummagene). Names were converted to human gene symbols, whatever the organism studied; row order is not kept.

Column: Table1.docx-12-Drug_Target
Genes (11): ABCG8 APOC3 HMGCR PCSK9 LPL LDLR ABCG5 NPC1L1 ANGPTL3 APOB PPARA

Column: Table1.docx-13-Drug_Target
Genes (10): ABCG8 PCSK9 LPL ABCG5 APOB APOC3 LDLR HMGCR NPC1L1 ANGPTL3
